Gene lists read by software from the paper's tables and supplementary files (Rummagene). Names were converted to human gene symbols, whatever the organism studied; row order is not kept.

Genes (131): IDH3B, ALDH2, MRPS12, FECH, MRPS27, PDE12, CHCHD2, HADHB, ATP5PO, MRPL48, MRPL28, NDUFS2, HSPA9, NDUFA5, PPA2, TRMT10C, MCCC1, MRPS2, MRPS15, TIMM44, HADHA, PRDX3, MCAT, IDH3G, SDHB, GRPEL1, PCK2, MRPL1, TUFM, MRPL30, MRPL39, MRPL9, MRPS25, ELAC2, MRPL23, ATP5F1B, MRPL11, MRPL43, SHMT2, NDUFS7, PNPT1, COX7A2L, PPIF, PDHB, MRPL13, MTO1, CLPX, ETFA, IDH2, ACOT9, CS, ATP5F1C, PDHA1, HADH, MDH2, ATP5F1A, LRPPRC, PDHX, COX7A2, NDUFS6, COX5B, SSBP1, MRPL12, MRPS24, OAT, ISOC2, DARS2, COX5A, STOML2, MTHFD2, ALDH1B1, GLUD1, MRPL24, TARS2, NFS1, NDUFA13, PYCR1, SUCLG2, ACAA2, UQCRC1, YARS2, LARS2, UQCRFS1, MRPL44, NDUFA2, UQCRC2, GOT2, GFM2, HARS2, NDUFB5, TRAP1, MRPS35, NDUFV2, OXCT1, ACADVL, PCCB, MRPL18, MRPS26, DECR1, GLRX2, TRUB2, PYCR2, PMPCB, PTCD3, MRPL2, NDUFS3, MRPL46, MRPS5, NDUFB9, GRPEL2, MRPS22, TFB2M, NDUFA10, MRPS30, MRPL16, SDHA, CPS1, MRPL21, GLS, ALDH18A1, HSPD1, ATP5PB, MRPL3, MALSU1, ECHS1, GFM1, MRPS7, NDUFV1, PDPR, NDUFS1, ALDH1L2
Column: 41467_2020_20597_MOESM4_ESM.xlsx-Supplementary_Data_2-Name
Caption: mass spectrometry (LC-MS) analysis of mitochondrial, detergent-insoluble pellets. OXA1L (3.0 and 5.8-fold) and NDUFA9 (3.**2**)  Supplementary Data 2

Genes (421): LETM1, POLDIP2, MTHFD1L, CYC1, PPWD1, MALSU1, AFG3L2, FH, MRPL12, ACO1, METTL17, MRPL50, MRPS24, VWA8, NDUFA8, MRPS18C, POLG2, MRPS23, DAP3, TACO1, COX7A2L, TMEM70, MARCHF5, PNPT1, COQ10B, COMT, MRPS26, EARS2, ACAA2, PSMA6, ATP5F1A, SHMT2, RPL35A, ACACA, MRPS18B, PITRM1, ATIC, MRPL11, MRPL22, NDUFS3, PDHB, TRMT1, MRPL21, BCKDK, CHCHD2, MRPL43, IDH3G, OAT, NDUFB9, LAMC1, BID, GLRX5, FDPS, DLD, MLH1, HK1, MRPS15, MRPS9, TRNT1, MFN2, TFB2M, DNAJA3, MCU, ACOT9, SUCLG2, ATP5F1C, NIF3L1, TOP1MT, ATP5MC3, GFM1, MRPS27, HADH, SLC25A22, FECH, TFAM, GLUD1, UQCRC1, ME2, MTHFD2, DTYMK, GTPBP10, GSR, RAB35, MRPL58, REXO2, LARS2, MRPS18A, MTO1, CHCHD3, AIFM1, CS, TIMM21, CLPP, MRPL46, KARS1, MRPS34, PRELID1, AIFM2, PAICS, RPS15A, VDAC1, P4HB, MRPL18, PREPL, ECH1, PTCD2, VDAC3, ABHD10, PPIF, COQ5, EEFSEC, NDUFV2, SUCLG1, MRPS21, FASTKD2, RPL34, CLPX, MCCC2, NT5C, TUBB3, TIMM44, UQCRH, MRPL32, FASN, CPS1, MRPS14, OXCT1, HSPE1, SLC25A6, MRPL27, NDUFA10, TRMT10C, OXA1L, ECHS1, MRPL9, SSBP1, PDF, NDUFA9, IARS2, MMUT, CPOX, STOML2, SARS2, MRPL2, ACAD9, PC, RPL10A, RPUSD3, PRDX6, SLC25A11, BAX, MRPL14, MARS2, TIMM8A, NDUFAF3, IDH1, PRORP, GSTO1, ALDH1B1, MRPS2, COASY, NTHL1, NSUN4, ATP5PB, MRPL28, TARS1, TOP3A, MRPL4, TXNDC12, PRDX5, GPI, ECSIT, SUPV3L1, GNG5, MRPL47, GAPDH, TIMM9, ALDH3A2, DDX28, PDHX, PYCR2, ACSL4, ACADVL, COX7A2, YARS2, MRPL44, ACO2, OPA1, ETFB, CPT1A, HARS2, CCT7, SPTLC2, PPA2, MRPL15, PHB1, GFM2, ETFA, MRPL16, OGDH, FASTKD4, SDHA, COX5B, MRPL1, MRPL37, TIMM8B, HSDL2, NDUFB4, ATP5MG, YRDC, CISD1, IDI1, MRPL13, COA1, MRPL3, PRDX3, ACLY, IDH2, NBR1, IDH3A, POLRMT, NDUFB5, COX5A, ECI2, HINT2, ATP5MK, MDH2, LAP3, NFS1, PMPCA, NDUFA11, SDHC, ERAL1, SDHB, ALDH18A1, RCN2, GLRX2, MRPS31, DHTKD1, ARG2, MRPL48, NDUFS1, TIMM50, MIPEP, ATP5F1D, PDSS1, ECHDC3, MTCH1, MRPL10, MTHFD1, AK2, L2HGDH, GUF1, MCCC1, PDE12, NDUFS7, HSPA9, HADHB, KRT5, MRPS16, ATP5PD, PRDX2, ATP5MC2, ACSF3, SUCLA2, ACAT1, TOMM40, PTRH2, MRPS25, PCK2, TRAP1, GRPEL2, PGAM5, MRPL17, MRPL23, MRPL39, RPUSD4, LRPPRC, PI4KA, TXNRD1, C1QBP, MRPS10, LACTB, MRPS35, SFXN1, NDUFV1, LONP1, RARS2, GPT2, RARS1, SPRYD4, COQ9, MRPS12, NIPSNAP1, MRPS6, ECHDC1, MTCH2, PDHA1, ATP5F1E, GOT2, ATP5F1B, TST, QDPR, SPR, NOA1, GATC, FASTKD5, ATP5PO, NDUFS6, ALDH2, GRHPR, NDUFAF1, AHCYL1, MRPS11, MCAT, COX4I1, MRPL45, MRPS22, HSPD1, DUT, FOXRED1, NDUFA5, DLAT, MRPL40, BCKDHA, TIMM13, MRPL19, MRPL53, UQCRFS1, SLC25A13, TOMM34, MRPL24, NLN, NDUFAF4, CBR4, SLIRP, MTPAP, DNAJC11, GOLPH3, HINT1, TRUB2, MRPL49, PMPCB, ATP5ME, TKT, TUFM, SND1, PYCR1, NDUFB10, DECR1, PDPR, SLC25A5, AARS2, QRSL1, ABCD3, MRPS5, MDH1, NT5DC2, NCOA4, PTCD3, RPS18, NDUFA13, RDH11, FDX1, PHB2, MRPL38, IDH3B, ALDH9A1, DARS2, FPGS, UQCRB, GCAT, ECI1, NDUFS2, ARL2, SLC25A3, NDUFA2, ATP5MF, MTIF2, GCDH, MRPS30, HSD17B10, NDUFS8, SCO1, SLC16A1, DLST, TXNRD2, MRPS7, CLIC4, HADHA, MRPS28, ALKBH1, SFXN4, TARS2, UQCRC2, WARS2, TSFM, CHCHD1, DBT, CASP8, NAGS, ALDH1L2, METTL15, SHMT1, COQ6, LDHB, ABCF2, TXN2, MMADHC, ISOC2, PCCB, SAMM50, GLS, GRPEL1, ALAS1, ELAC2, MRPL30, GRSF1, MTG1, NNT, TFB1M
Column: 41467_2020_20597_MOESM3_ESM.xlsx-Supplementary_Data_1-Name
Caption: To assess the full range of protein insolubility in LONP**1**  Supplementary Data 1

Paper: PMC7801493
